Paper: PMC8837434
Source: Rummagene, which extracts columns of genes from supplementary tables. Genes are given as human symbols even where the study used another organism, and not in the table's order.

Column: BMRI2022-7858477.nxml--Unnamed_0
Caption: uncovered that 23 genes with P < 0.05 displayed marked associations with GBM prognosis (**Table 2**)  Univariate cox regression and ROC analysis of genes in the hypoxia-related module across GBM patients in TCGA datasetGeneCTSZIL4I1P2RY6ALDH3B1SERPINA1CTSCOSCARRAC2PTPN7DOK3FCGR2ANCF2APOBRSPP1NOD2DENND2DTYMPHMOX1DAB2FPR3FGRCD180FBP1
Genes (23): ALDH3B1, APOBR, CD180, CTSC, CTSZ, DAB2, DENND2D, DOK3, FBP1, FCGR2A, FGR, FPR3, HMOX1, IL4I1, NCF2, NOD2, OSCAR, P2RY6, PTPN7, RAC2, SERPINA1, SPP1, TYMP
